Paper: PMC12234230
Gene lists read by software from the paper's tables and supplementary files (Rummagene). Names were converted to human gene symbols, whatever the organism studied; row order is not kept.

Column: MO-021-D5MO00038F.nxml-Table_1-Protein; MO-021-D5MO00038F.nxml-Table_2-Gene_symbol
Genes (6): HDAC2, PARP1, SAP25, USP11, ZNF318, ZNF556

Column: MO-021-D5MO00038F-s002.xlsx-Supplementary_table_S1-This_supplementary_table_S1_is_for_Protein_level_detection_with_SAP25_purification_with_FAIMS_and_No_FAIMS_condition
Genes (371): AAAS, ABCF2, ABHD12, ABHD14B, ACOT8, ACTBL2, ACTC1, ADSL, AIFM1, AJUBA, ALDH3A2, ANKRD40, APP, ARAF, ARID4A, ARID4B, ATAD3A, ATP1A1, ATP2A2, ATP5F1B, ATP5PB, ATP5PO, ATP6V1A, ATXN10, ATXN2L, AURKB, BAG2, BAG3, BAG4, BAG6, BRMS1, BRMS1L, BSG, BTAF1, CAD, CBR1, CCDC47, CCT4, CCT5, CCT6A, CCT7, CDK4, CDKN2A, CHPF, CLN6, CNOT1, CNOT3, COA7, COMTD1, COPA, COPB1, COPB2, COX5A, CPSF3, CSE1L, CSTA, CTU1, CUL1, CYC1, DARS1, DCAF6, DCP1A, DCTPP1, DDX17, DDX5, DFFA, DHX37, DHX9, DIMT1, DLGAP4, DNAJA2, DNAJA3, DSC1, DSG1, DTWD2, DYNC1H1, DYNC2I1, DYNLL1, EED, EEF1A1, EEF1G, EFTUD2, EIF2B4, EIF3D, ELAVL1, EMD, ENTR1, EPRS1, ERCC2, ERGIC1, ERLEC1, ERP44, FADS2, FAF2, FANCA, FASN, FBL, FBXO21, FBXO3, FCSK, FDPS, FUBP1, FXR1, FXR2, GALK1, GCDH, GEMIN8, GFER, GLUL, GNAS, GPN1, GPX1, GRAMD1A, GRN, HAX1, HDAC1, HDAC2, HDAC6, HEATR3, HIF1AN, HINT1, HIPK1, HLTF, HNRNPA2B1, HNRNPF, HNRNPH1, HNRNPH2, HNRNPK, HNRNPM, HPRT1, HSP90AA1, HSP90AB1, HSPA12A, HSPA1A, HSPA4, HSPA4L, HSPA5, HSPA9, HSPB1, HSPD1, HSPH1, IARS2, IDE, IDH3B, IGF2BP2, IGF2BP3, IGF2R, ING1, ING2, INTS1, INTS7, IRAK1, IRS4, JUP, KHSRP, KLHL38, L2HGDH, LARS1, LAS1L, LIMK2, LONP2, LONRF2, LPCAT1, M6PR, MAP1S, MARS1, MATR3, MCM3, MCM7, MLF2, MOGS, MRPL10, MSH2, MSH6, MTMR1, MYO19, NCAPD3, NCDN, NDUFA13, NDUFA9, NDUFAF3, NDUFAF7, NEU3, NFS1, NKRF, NME1, NPM1, NT5DC2, NUDT19, NUP107, NUP205, NUP88, NUP93, OAT, OGT, P4HA2, P4HB, PALD1, PANK4, PARS2, PC, PCBP1, PCK2, PDCD6, PDE7A, PDHA1, PDK3, PEG10, PEX6, PFDN1, PFDN2, PFDN4, PFDN6, PFKL, PFKP, PGS1, PHB1, PHB2, PHF20, PHGDH, PKM, PKP2, PLOD3, PM20D2, POLDIP2, POLE, POLG, POLR2B, POLR2H, POMGNT2, PPP2CB, PPP2R1A, PPP2R2A, PPT1, PRDX2, PRDX4, PRKDC, PRPF39, PSMA1, PSMA3, PSMC1, PSMC4, PSMC6, PSMD10, PSMD2, PSMD9, PTDSS2, PTPN14, QARS1, QTRT2, RABEPK, RAE1, RAF1, RARS1, RBFOX2, RBM14, RBM23, RBM8A, RCCD1, RMI2, RNF213, RPAP1, RPL13, RPL24, RPL38, RPL4, RPL7A, RPN1, RPS11, RPS14, RPS6KA3, RSAD1, RUVBL1, RUVBL2, SACM1L, SAMHD1, SAP130, SAP25, SAP30, SAP30L, SCAMP2, SCML1, SCO2, SDF2L1, SDHA, SDHB, SEC23A, SEC23IP, SEC61A1, SEL1L, SF3B2, SFXN1, SGK3, SGPP1, SIN3A, SIN3B, SKIC2, SKP1, SLC25A1, SLC25A10, SLC25A11, SLC25A12, SLC25A13, SLC25A46, SLC25A5, SLC35F6, SLC3A2, SMOC1, SND1, SSBP1, SSR4, STT3A, STT3B, SUDS3, TAF6L, TATDN3, TBCD, TBL3, TCAF1, TCP1, TELO2, TIMM13, TIMM29, TIMM44, TIMM50, TIMM8A, TIMM8B, TMEM201, TMX3, TOR1AIP1, TPP1, TRAF3, TRAFD1, TRAPPC10, TRAPPC14, TRAPPC9, TRIP13, TRIP6, TRMT44, TSEN54, TTC19, TTF2, TUBA1A, TUBA1B, TUBB, TUBB2B, TUBB3, TUBB4A, TUBB6, TUBG1, TUBGCP3, TYSND1, UBAP2L, UBE2G2, USP11, USP7, UTP4, VARS1, VIM, VPS33A, VPS4B, WDR62, WTIP, XPO1, XPO6, XPO7, XPOT, YTHDC2, YWHAB, ZMYM4, ZNF503

Column: MO-021-D5MO00038F-s002.xlsx-Supplementary_table_S4-This_supplementary_table_S4_is_for_Unique-Razor_peptides_observed_with_SAP25_purification_with_FAIMS_left_and_with_No_FAIMS_right
Genes (359): AAAS, ABCF2, ABHD12, ABHD14B, ACOT8, ACTBL2, ACTC1, ADSL, AIFM1, AJUBA, ALDH3A2, ANKRD40, APP, ARAF, ARID4A, ARID4B, ATAD3A, ATP1A1, ATP2A2, ATP5F1B, ATP5PB, ATP5PO, ATP6V1A, ATXN10, ATXN2L, AURKB, BAG2, BAG3, BAG4, BAG6, BRMS1, BRMS1L, BSG, BTAF1, CAD, CBR1, CCDC47, CCT4, CCT5, CCT6A, CDK4, CDKN2A, CHPF, CLN6, CNOT1, CNOT3, COA7, COMTD1, COPA, COPB1, COPB2, COX5A, CPSF3, CSE1L, CSTA, CTU1, CUL1, CYC1, DARS1, DCAF6, DCP1A, DCTPP1, DDX17, DDX5, DFFA, DHX37, DHX9, DIMT1, DLGAP4, DNAJA2, DNAJA3, DSC1, DSG1, DTWD2, DYNC1H1, DYNC2I1, DYNLL1, EED, EEF1A1, EEF1G, EFTUD2, EIF2B4, EIF3D, ELAVL1, EMD, ENTR1, EPRS1, ERCC2, ERGIC1, ERP44, FADS2, FAF2, FANCA, FASN, FBL, FBXO21, FBXO3, FCSK, FDPS, FUBP1, FXR1, FXR2, GALK1, GCDH, GEMIN8, GFER, GLUL, GNAS, GPN1, GPX1, GRAMD1A, GRN, HAX1, HDAC1, HDAC2, HDAC6, HEATR3, HINT1, HIPK1, HLTF, HNRNPA2B1, HNRNPF, HNRNPH1, HNRNPH2, HNRNPK, HNRNPM, HPRT1, HSP90AA1, HSP90AB1, HSPA12A, HSPA1A, HSPA4, HSPA4L, HSPA5, HSPA9, HSPB1, HSPD1, HSPH1, IARS2, IDE, IDH3B, IGF2BP2, IGF2BP3, IGF2R, ING1, ING2, INTS1, INTS7, IRAK1, IRS4, JUP, KHSRP, KLHL38, L2HGDH, LARS1, LAS1L, LIMK2, LONP2, LONRF2, LPCAT1, M6PR, MAP1S, MARS1, MATR3, MCM3, MCM7, MLF2, MOGS, MRPL10, MSH2, MSH6, MTMR1, MYO19, NCAPD3, NCDN, NDUFA13, NDUFA9, NDUFAF3, NDUFAF7, NEU3, NFS1, NKRF, NME1, NPM1, NT5DC2, NUDT19, NUP107, NUP205, NUP88, NUP93, OAT, OGT, P4HA2, P4HB, PALD1, PANK4, PARS2, PC, PCBP1, PCK2, PDCD6, PDE7A, PDHA1, PDK3, PEG10, PEX6, PFDN1, PFDN2, PFDN4, PFDN6, PFKL, PFKP, PGS1, PHB1, PHB2, PHF20, PHGDH, PKM, PKP2, PLOD3, PM20D2, POLDIP2, POLE, POLG, POLR2B, POLR2H, POMGNT2, PPP2CB, PPP2R1A, PPP2R2A, PPT1, PRDX2, PRDX4, PRKDC, PRPF39, PSMA1, PSMA3, PSMC1, PSMC4, PSMC6, PSMD10, PSMD2, PTDSS2, PTPN14, QARS1, QTRT2, RABEPK, RAE1, RAF1, RARS1, RBFOX2, RBM14, RBM23, RBM8A, RCCD1, RNF213, RPAP1, RPL13, RPL24, RPL38, RPL4, RPL7A, RPN1, RPS11, RPS6KA3, RSAD1, RUVBL1, RUVBL2, SAMHD1, SAP130, SAP25, SAP30, SAP30L, SCAMP2, SCML1, SCO2, SDF2L1, SDHA, SDHB, SEC23A, SEC23IP, SEC61A1, SEL1L, SF3B2, SFXN1, SGK3, SGPP1, SIN3A, SIN3B, SKIC2, SKP1, SLC25A1, SLC25A10, SLC25A11, SLC25A12, SLC25A13, SLC25A46, SLC25A5, SLC35F6, SLC3A2, SMOC1, SND1, SSBP1, SSR4, STT3A, STT3B, TAF6L, TATDN3, TBCD, TBL3, TCAF1, TCP1, TELO2, TIMM13, TIMM29, TIMM44, TIMM50, TIMM8A, TIMM8B, TMEM201, TOR1AIP1, TPP1, TRAF3, TRAFD1, TRAPPC10, TRAPPC14, TRAPPC9, TRIP13, TRIP6, TRMT44, TSEN54, TTC19, TTF2, TUBA1A, TUBA1B, TUBB, TUBB2B, TUBB4A, TUBB6, TUBG1, TUBGCP3, TYSND1, UBAP2L, UBE2G2, USP11, USP7, UTP4, VARS1, VIM, VPS33A, VPS4B, WDR62, WTIP, XPO1, XPO6, XPO7, XPOT, YWHAB, ZMYM4

Column: MO-021-D5MO00038F-s002.xlsx-Supplementary_table_S4-Unnamed_10
Genes (202): AAAS, ABCF2, AIFM1, ALDH3A2, ARAF, ARID4B, ATAD3A, ATP1A1, ATP2A2, ATP5F1B, ATP5PB, ATP5PO, AURKB, BAG2, BRMS1, BRMS1L, CAD, CCDC47, CCT4, CCT5, CCT6A, CCT7, CDKN2A, CLN6, CNOT1, CSE1L, CTU1, CUL1, CYC1, DARS1, DCAF6, DCTPP1, DDX17, DHX9, DIMT1, DLGAP4, DNAJA2, DNAJA3, DSC1, DYNC1H1, DYNLL1, EEF1A1, EEF1G, EIF2B4, ELAVL1, EMD, ENTR1, EPRS1, ERCC2, ERLEC1, FANCA, FBL, FBXO21, FBXO3, FXR1, GALK1, GCDH, GFER, GPX1, GRN, HAX1, HDAC1, HDAC2, HEATR3, HIF1AN, HINT1, HNRNPA2B1, HNRNPF, HNRNPH1, HPRT1, HSP90AA1, HSP90AB1, HSPA1A, HSPA4, HSPA4L, HSPA5, HSPA9, HSPB1, HSPD1, HSPH1, IARS2, IDH3B, IGF2BP3, ING1, ING2, IRAK1, IRS4, KLHL38, L2HGDH, MAP1S, MARS1, MATR3, MCM7, MLF2, MSH2, MSH6, NCAPD3, NDUFA13, NDUFAF3, NME1, NT5DC2, NUP93, OAT, OGT, P4HA2, PALD1, PANK4, PARS2, PC, PCBP1, PDCD6, PEG10, PFDN1, PFDN2, PFDN4, PFDN6, PFKL, PFKP, PHB1, PHB2, PHF20, PHGDH, PKM, PKP2, POLDIP2, POLR2B, POMGNT2, PPP2R2A, PRDX4, PRPF39, PSMA1, PSMA3, PSMC1, PSMC4, PSMC6, PSMD2, PSMD9, PTPN14, QARS1, QTRT2, RAE1, RAF1, RBFOX2, RCCD1, RMI2, RPAP1, RPL13, RPL24, RPN1, RPS11, RPS14, RUVBL1, RUVBL2, SACM1L, SAP130, SAP25, SAP30, SAP30L, SCML1, SCO2, SDHA, SDHB, SEC61A1, SFXN1, SGK3, SGPP1, SIN3A, SIN3B, SKP1, SLC25A1, SLC25A10, SLC25A11, SLC25A12, SLC25A13, SLC25A46, SLC25A5, SSR4, STT3A, SUDS3, TAF6L, TBCD, TBL3, TCP1, TIMM29, TIMM44, TIMM50, TIMM8A, TMX3, TRIP6, TUBA1A, TUBB, TUBB2B, TUBB3, TUBB4A, UBE2G2, USP11, VIM, VPS4B, WTIP, YTHDC2, YWHAB, ZNF503

Column: MO-021-D5MO00038F-s003.xlsx-Proteins-Gene_Symbol
Genes (449): AAAS, ABCF2, ABHD12, ABHD14B, ACADM, ACADSB, ACOT8, ACTBL2, ACTC1, ADSL, AHSG, AIFM1, AIMP1, AJUBA, ALB, ALDOA, ANKRD40, AP1G2, ARAF, ARID4B, ATAD3A, ATP1A1, ATP2A2, ATP5F1A, ATP5F1B, ATP5PB, ATP5PD, ATP5PO, ATXN10, AURKB, BAG2, BAG3, BAG4, BAG6, BRMS1, BRMS1L, BSG, CAD, CBR1, CCDC47, CCNB3, CCT2, CCT4, CCT5, CCT6A, CCT7, CDC42EP1, CDK4, CDKN2A, CHPF, CKAP2, CLN6, CLTA, CLTC, CMYA5, CNOT1, CNOT3, COPA, COX5A, CPSF3, CPT1A, CSE1L, CTU1, CUL1, CYC1, DARS1, DCAF6, DCTPP1, DDX5, DENND6A, DHX37, DHX9, DIMT1, DNAJA1, DNAJA2, DNAJA3, DSC1, DSG1, DTWD2, DYNC1H1, DYNC2I1, DYNLL1, EDEM3, EEF1A1, EEF1G, EEF2, EFTUD2, EIF2B4, EIF3D, EIF3G, EIF3I, EIF4A3, EIF4G1, ELAVL1, EMD, EPRS1, ERCC2, ERGIC1, ERLEC1, ERP44, ETFB, FADS2, FAF2, FANCA, FARSA, FASN, FASTKD5, FBL, FBXO21, FBXO3, FCSK, FDPS, FOXRED2, FUBP1, FXR1, FXR2, GAA, GALK1, GANAB, GAPDH, GCDH, GEMIN8, GFER, GLA, GLUL, GMDS, GPN1, GPX1, GRN, GTF3C5, HAX1, HDAC1, HDAC2, HDAC6, HEATR3, HGH1, HIF1AN, HINT1, HLA-C, HNRNPA1, HNRNPA2B1, HNRNPDL, HNRNPF, HNRNPH1, HNRNPH2, HNRNPK, HNRNPM, HNRNPUL2, HPRT1, HRNR, HSP90AA1, HSP90AB1, HSPA12B, HSPA1A, HSPA1L, HSPA2, HSPA4, HSPA4L, HSPA5, HSPA6, HSPA8, HSPA9, HSPB1, HSPD1, HSPH1, HYOU1, IARS1, IARS2, IDE, IDH3B, IGF2BP3, IMMT, ING1, ING2, INTS7, IQSEC1, IRAK1, IRS4, KHSRP, KPNB1, KPRP, KRT1, KRT10, KRT14, KRT16, KRT17, KRT18, KRT19, KRT2, KRT5, KRT6B, KRT9, KSR1, L2HGDH, L3MBTL2, LANCL1, LARS1, LAS1L, LONP2, LONRF2, LPCAT1, M6PR, MAGED2, MAIP1, MAP1B, MAP1S, MARS1, MAT2A, MATR3, MCM3, MCM7, METTL17, MLF2, MLST8, MOCS1, MOGS, MRPL10, MRPL4, MSH2, MSH6, MSI1, MT-CO2, MTMR1, MTOR, MYBBP1A, MYO19, NCAPD3, NCLN, NDUFA13, NDUFA9, NDUFAF3, NDUFAF7, NDUFS2, NDUFS3, NEU3, NFS1, NIPA1, NIPSNAP2, NKRF, NLRX1, NME1, NMU, NOM1, NOP58, NPM1, NT5DC2, NUDT19, NUP205, NUP88, NUP93, OAT, OGT, P4HB, PABPC1, PALD1, PANK4, PARP1, PC, PCBP1, PDCD6, PDHA1, PDHB, PDK3, PEG10, PEX6, PFDN1, PFDN2, PFDN4, PFDN5, PFDN6, PFKL, PFKP, PFN1, PHB1, PHB2, PHGDH, PIP4P1, PITPNM2, PKM, PKP2, PLOD3, PM20D2, PML, POLD1, POLDIP2, POLE, POLR2B, POLR2H, POMGNT2, PPP2CB, PPP2R1A, PPP2R2A, PPP5C, PPT1, PRDX4, PRKDC, PRMT5, PSMA1, PSMA2, PSMA3, PSMC1, PSMC2, PSMC4, PSMC6, PSMD10, PSMD2, PSMD9, PTPN14, PUM1, PYCR2, QARS1, QTRT2, RAB39A, RABEPK, RAE1, RAF1, RARS1, RBFOX2, RBM14, RBM23, RCCD1, RNF213, RPAP1, RPL13, RPL24, RPL38, RPL4, RPN1, RPS11, RPS14, RPS27A, RPS6KA3, RSAD1, RUVBL1, RUVBL2, SACM1L, SAP130, SAP25, SAP30, SAP30L, SCAMP2, SCD5, SCML1, SCO2, SDF2L1, SDHA, SDHB, SEC23A, SEC23IP, SEC61A1, SEH1L, SFPQ, SFXN1, SFXN4, SGK3, SGPP1, SIGMAR1, SIN3A, SIN3B, SKIC8, SKP1, SLC25A1, SLC25A10, SLC25A11, SLC25A12, SLC25A13, SLC25A46, SLC25A5, SLC35F6, SLC3A2, SLX9, SMAP2, SMC3, SMOC1, SMPD4, SND1, SPNS1, SRSF3, SSBP1, SSR4, STT3A, STT3B, SUDS3, TAF6L, TARS2, TATDN3, TBC1D9B, TBCD, TBL3, TCAF1, TCP1, TECR, TELO2, TGFBR1, THOP1, TIMM13, TIMM29, TIMM44, TIMM50, TIMM8A, TIMM8B, TMEM201, TMEM205, TMX3, TNIP2, TPP1, TRAF3, TRAP1, TRAPPC10, TRAPPC9, TRIP13, TRIP6, TRMT2A, TSC2, TSEN54, TTC19, TTF2, TUBA1B, TUBA1C, TUBB, TUBB2B, TUBB3, TUBB4A, TUBB6, TUBB8, TUBG1, TXNRD1, TYSND1, TYW1, UBAC2, UBAP2L, UBE2G2, UPF1, USP11, USP7, UTP4, VARS1, VDAC1, VIM, VPS33A, WDR62, WTIP, XPO1, XPO6, XPOT, YTHDC2, YWHAB, ZNF318, ZNF556

Column: MO-021-D5MO00038F-s003.xlsx-Proteins-Ensembl_Gene_ID
Genes (403): ABCF2, ABHD12, ABHD14B, ACADM, ACADSB, ACOT8, ACTBL2, ACTC1, ADSL, AIFM1, AIMP1, AJUBA, ANKRD40, AP1G2, ARAF, ARID4B, ATAD3A, ATP1A1, ATP2A2, ATP5F1B, ATP5PB, ATP5PD, ATP5PO, ATXN10, AURKB, BAG2, BAG3, BAG4, BRMS1, BRMS1L, BSG, CAD, CBR1, CCDC47, CCNB3, CCT2, CCT4, CCT5, CCT6A, CCT7, CDC42EP1, CDK4, CDKN2A, CHPF, CKAP2, CLN6, CLTC, CMYA5, CNOT1, COPA, COX5A, CPSF3, CPT1A, CSE1L, CTU1, CUL1, CYC1, DARS1, DCAF6, DCTPP1, DDX5, DENND6A, DHX37, DHX9, DIMT1, DNAJA1, DNAJA2, DSC1, DSG1, DTWD2, DYNC1H1, DYNC2I1, DYNLL1, EDEM3, EEF1A1, EEF1G, EEF2, EFTUD2, EIF2B4, EIF3D, EIF3G, EIF3I, EIF4G1, ELAVL1, EMD, EPRS1, ERCC2, ERGIC1, ERLEC1, ERP44, ETFB, FADS2, FAF2, FANCA, FARSA, FASN, FASTKD5, FBXO3, FCSK, FDPS, FOXRED2, FUBP1, FXR1, FXR2, GALK1, GANAB, GAPDH, GCDH, GEMIN8, GLA, GLUL, GMDS, GPN1, GPX1, GRN, GTF3C5, HAX1, HDAC1, HDAC2, HDAC6, HEATR3, HGH1, HIF1AN, HINT1, HNRNPA1, HNRNPA2B1, HNRNPDL, HNRNPF, HNRNPH2, HNRNPK, HNRNPM, HNRNPUL2, HPRT1, HRNR, HSP90AA1, HSP90AB1, HSPA12B, HSPA2, HSPA4, HSPA4L, HSPA5, HSPA6, HSPA8, HSPA9, HSPB1, HSPD1, HSPH1, IARS2, IDE, IDH3B, IGF2BP3, IMMT, ING1, ING2, INTS7, IQSEC1, IRAK1, IRS4, KHSRP, KPNB1, KPRP, KRT1, KRT10, KRT14, KRT16, KRT17, KRT18, KRT19, KRT2, KRT6B, KRT9, KSR1, L2HGDH, L3MBTL2, LANCL1, LARS1, LAS1L, LONP2, LONRF2, LPCAT1, M6PR, MAGED2, MAIP1, MAP1B, MAP1S, MARS1, MAT2A, MATR3, MCM3, MCM7, METTL17, MLF2, MLST8, MOCS1, MOGS, MRPL10, MRPL4, MSH2, MSH6, MSI1, MTMR1, MTOR, MYBBP1A, NCAPD3, NCLN, NDUFA13, NDUFA9, NDUFAF3, NDUFAF7, NDUFS2, NDUFS3, NEU3, NFS1, NIPSNAP2, NKRF, NLRX1, NME1, NMU, NOM1, NOP58, NPM1, NUDT19, NUP205, NUP88, NUP93, OAT, OGT, P4HB, PALD1, PARP1, PC, PCBP1, PDCD6, PDHA1, PDHB, PDK3, PEG10, PEX6, PFDN1, PFDN2, PFDN4, PFKL, PFKP, PFN1, PHB1, PHB2, PHGDH, PITPNM2, PKM, PKP2, PLOD3, PM20D2, PML, POLD1, POLDIP2, POLE, POLR2B, POLR2H, POMGNT2, PPP2CB, PPP2R1A, PPP2R2A, PPP5C, PPT1, PRDX4, PRKDC, PRMT5, PSMA1, PSMA2, PSMA3, PSMC1, PSMC2, PSMC6, PSMD10, PSMD2, PSMD9, PTPN14, PUM1, PYCR2, QARS1, QTRT2, RAB39A, RABEPK, RAE1, RAF1, RARS1, RBM14, RBM23, RCCD1, RPAP1, RPL13, RPL24, RPL38, RPL4, RPN1, RPS11, RPS14, RPS6KA3, RSAD1, RUVBL1, RUVBL2, SACM1L, SAP130, SAP25, SAP30, SAP30L, SCAMP2, SCD5, SCML1, SCO2, SDF2L1, SDHA, SDHB, SEC23A, SEC23IP, SEC61A1, SFPQ, SFXN1, SFXN4, SIGMAR1, SIN3A, SIN3B, SKIC8, SKP1, SLC25A1, SLC25A10, SLC25A11, SLC25A13, SLC25A46, SLC25A5, SLC35F6, SLC3A2, SLX9, SMAP2, SMC3, SMOC1, SND1, SPNS1, SRSF3, SSR4, STT3A, STT3B, SUDS3, TAF6L, TARS2, TATDN3, TBCD, TCAF1, TCP1, TECR, TELO2, TGFBR1, THOP1, TIMM13, TIMM29, TIMM44, TIMM50, TIMM8A, TIMM8B, TMEM201, TMEM205, TMX3, TNIP2, TPP1, TRAF3, TRAP1, TRAPPC10, TRAPPC9, TRIP13, TRIP6, TRMT2A, TSC2, TSEN54, TTC19, TTF2, TUBA1B, TUBA1C, TUBB2B, TUBB3, TUBB4A, TUBB6, TUBB8, TUBG1, TXNRD1, TYSND1, TYW1, UBAC2, UBE2G2, UPF1, USP11, USP7, VDAC1, VIM, VPS33A, WDR62, WTIP, XPO1, XPO6, XPOT, YTHDC2, YWHAB, ZNF318, ZNF556
